Paper: PMC10045129
Gene lists read by software from the paper's tables and supplementary files (Rummagene). Names were converted to human gene symbols, whatever the organism studied; row order is not kept.

Column: biomedicines-11-00736.nxml--Unnamed_2
Caption: and invasion, cycle regulation, and the Bcl 2 signaling pathway, respectively, as shown in **Table 4**  miRNA gene interaction and possible biochemical pathways involvedValidated Target GenesADAM10ZNF281CDK6CAPRIN1LATS1LATS2MARCH8SMAD7E2F3
Genes (6): ADAM10, CDK6, E2F3, LATS1, MARCHF8, SMAD7
